Paper: PMC10170084
Source: Rummagene, which extracts columns of genes from supplementary tables. Genes are given as human symbols even where the study used another organism, and not in the table's order.

Column: 41467_2023_38397_MOESM1_ESM.pdf-2-Gene
Caption: We recently developed an organelle-targetable Zn2+ probe named ZnDA-**1**  Supplementary Information
Genes (8): MT2A, PGK1, SLC30A1, SLC30A4, SLC30A5, SLC30A6, SLC30A7, SLC39A14
